Paper: PMC9936136
Source: Rummagene, which extracts columns of genes from supplementary tables. Genes are given as human symbols even where the study used another organism, and not in the table's order.

Column: DAD2-15-e12402-s001.xlsx-Ark1-TABLE_S2_Comparisons_and_correlations
Caption: CTSF, CTSL, CTSZ, DPP7, GM2A, HEXB, LAMP1, LAMP2, FUCA1, TPP1, SYT1, or SNAP25 (Table **S2**)  SUPPORTING INFORMATION  Click here for additional data file
Genes (19): CTSD DPP7 LAMP2 CTSZ HEXB CTSL C9 CTSF TCN2 CTSB LAMP1 FUCA1 SNAP25 GM2A SYT1 TPP1 AP2B1 LYZ APP
